Paper: PMC10666035
Source: Rummagene, which extracts columns of genes from supplementary tables. Genes are given as human symbols even where the study used another organism, and not in the table's order.

Column: pnas.2315347120.sd01.xlsx-σ1R-APEX2_identified_Proteins-Gene_name
Caption: Dataset S01 (XLSX)  Click here for additional data file
Genes (69): RPL14, SIGMAR1, SFXN1, ALB, RPL17, EEF1A1, ACTB, PC, GAPDH, ARG1, PHB1, SLC25A5, PCCA, RPL18A, DDX5, RPS3, DBT, KRT14, ERP29, MCCC2, SPCS2, THAP5, PDIA6, TUFM, DNAJB11, TMEM109, JUP, MCCC1, MYH9, RPS4X, RAB1B, RPL11, KRT6B, RPL39, CKAP4, RPS3A, ATAD3A, PCCB, KRT10, SERPINH1, H2BC18, RPL7, RPS16, TGM3, UQCRC2, KRT16, RPL23, TUBA1B, HNRNPK, RACK1, PERP, KRT1, BCAP31, PRDX4, KRT2, TMEM43, SLC25A3, PHB2, DSP, TICAM2, KRT5, HADHB, SLC25A4, KRT9, TACSTD2, HSPA9, VIM, VDAC2, HRNR

Column: pnas.2315347120.sd01.xlsx-Control_indentified_Proteins-Gene_name
Caption: Dataset S01 (XLSX)  Click here for additional data file
Genes (23): THAP5, MCCC1, PC, POTEF, KRT5, PLCG2, HELQ, ALB, KRT9, CCT6A, RGS3, KRT10, KRT14, TACSTD2, SPEN, GIGYF1, KRT2, ARMC1, RALGAPA2, MCCC2, KRT1, PCCB, RPS16

Column: pnas.2315347120.sd01.xlsx-σ1R-APEX_specific_proteins-Gene_name
Caption: Dataset S01 (XLSX)  Click here for additional data file
Genes (54): HSPA9, TMEM43, TMEM109, RPL14, PHB1, SERPINH1, RPS3A, MYH9, HADHB, ARG1, BCAP31, SLC25A5, DDX5, TUBA1B, ERP29, RACK1, PDIA6, PCCA, RPL11, SFXN1, RPS3, SPCS2, VDAC2, UQCRC2, RPL7, EEF1A1, DSP, JUP, TUFM, SLC25A3, KRT6B, TGM3, GAPDH, SIGMAR1, RPL17, TICAM2, HRNR, HNRNPK, CKAP4, PRDX4, KRT16, ACTB, PERP, SLC25A4, RPL18A, RPS4X, VIM, PHB2, RPL39, RPL23, DNAJB11, DBT, ATAD3A, H2BC18
